Gene lists read by software from the paper's tables and supplementary files (Rummagene). Names were converted to human gene symbols, whatever the organism studied; row order is not kept.

Genes (19): ATG10, ATG12, CBX7, CCND1, CHEK2, CNOT6, CTNNB1, FDPS, IRF1, KAT5, LIMA1, LMNA, NF1, SENP1, SMAD6, SOX4, TP53, TPR, ULK3
Column: 42003_2024_6755_MOESM2_ESM.pdf-32-Unnamed_1

Genes (7): ITGB3, MAP2K1, SREBF1, TBPL1, TTK, UBE2C, ZNF217
Column: 42003_2024_6755_MOESM2_ESM.pdf-33-DNMT3B

Genes (27): ATG10, ATG12, CBX7, CCND1, CHEK2, CNOT6, CTNNB1, DNMT3B, FDPS, IRF1, ITGB3, KAT5, LIMA1, LMNA, MAP2K1, NF1, SENP1, SMAD6, SOX4, SREBF1, TBPL1, TP53, TPR, TTK, UBE2C, ULK3, ZNF217
Column: 42003_2024_6755_MOESM2_ESM.pdf-34-Gene

Genes (11): ATG12, DDAH2, ENO1, KCNJ12, NF1, NTN4, SMAD3, SMAD6, TERT, TP53BP1, WT1
Column: 42003_2024_6755_MOESM2_ESM.pdf-35-Unnamed_2

Genes (9): BCL2, CDKN1B, DDAH2, DNMT3B, EHMT2, FERMT1, FOXP1, KCNJ12, NOTCH1
Column: 42003_2024_6755_MOESM2_ESM.pdf-36-KCNJ12

Genes (6): GNMT, HAUS4, HDAC4, HSPA1A, ITPK1, KIFC1
Column: 42003_2024_6755_MOESM2_ESM.pdf-37-GNMT

Genes (6): KIFC1, LAYN, LIMA1, LMNA, LOXL2, MAD1L1
Column: 42003_2024_6755_MOESM2_ESM.pdf-38-KIFC1

Genes (5): MAD1L1, MAP4K1, MVK, NEK6, NUDT5
Column: 42003_2024_6755_MOESM2_ESM.pdf-39-MAD1L1

Genes (11): POU5F1, RAD51C, SIX1, SMAD2, SPI1, SREBF1, SRF, TERT, TTK, UBE2C, VDR
Column: 42003_2024_6755_MOESM2_ESM.pdf-40-PITX1

Genes (14): ATG12, DDAH2, DNMT3B, ENO1, FERMT1, KCNJ12, MAD1L1, MVK, NF1, NOTCH1, NTN4, SMAD6, TERT, TP53BP1
Column: 42003_2024_6755_MOESM2_ESM.pdf-42-Gene

Genes (5): NUDT5, SMAD2, SMAD3, SPI1, SREBF1
Column: 42003_2024_6755_MOESM2_ESM.pdf-43-NEK6

Genes (5): DDAH2, MAD1L1, NOTCH1, TERT, TP53BP1
Column: 42003_2024_6755_MOESM2_ESM.pdf-44-Expo_Gene; 42003_2024_6755_MOESM2_ESM.pdf-44-Outco_ID; 42003_2024_6755_MOESM2_ESM.pdf-44-Outco_Gene

Genes (6): DNMT3B, MAP2K1, SMAD2, SMAD3, SMAD6, SREBF1
Column: 42003_2024_6755_MOESM2_ESM.pdf-45-TP53BP1; 42003_2024_6755_MOESM2_ESM.pdf-45-ENSG00000067369; 42003_2024_6755_MOESM2_ESM.pdf-45-TP53BP1_1

Genes (6): GNMT, HSPA1A, LAYN, LGALS3, MAPK12, NOTCH1
Column: 42003_2024_6755_MOESM2_ESM.pdf-46-Unnamed_1

Genes (5): GNMT, HSPA1A, LAYN, MAPK12, NOTCH1
Column: 42003_2024_6755_MOESM2_ESM.pdf-47-Gene

Genes (5): HSPA1A, ITGB3, ITPK1, KAT5, KIFC1
Column: 42003_2024_6755_MOESM2_ESM.pdf-64-HSPA1A

Genes (12): MAD1L1, MAP2K1, MAP4K1, MVK, NEK6, POU5F1, PPP1R13B, RAD51C, SENP1, SPI1, SREBF1, TERT
Column: 42003_2024_6755_MOESM2_ESM.pdf-66-MAD1L1

Genes (5): TERT, TP53, TTK, UBE2C, ULK3
Column: 42003_2024_6755_MOESM2_ESM.pdf-67-TERT

Genes (5): DDAH2, EHMT2, HSPA1A, NOTCH1, WT1
Column: 42003_2024_6755_MOESM2_ESM.pdf-68-ULK3

Genes (28): AFF4, BCLAF1, BDP1, CANX, CDC23, CSNK1G3, DCAF1, DDX46, DDX6, FAF2, HNRNPK, KDM3B, MAML1, MATR3, NSD1, PANK3, PBRM1, PHAX, PIK3C2A, RAD50, RANBP2, RBM27, RUFY1, SKIC3, SRSF1, TARDBP, THRAP3, WDR36
Column: 42003_2024_6755_MOESM2_ESM.pdf-72-CNOT6

Genes (28): ASPM, AURKA, BUB1, CBX2, CCNE2, CDCA2, CDH17, CENPI, EME1, HROB, KIF14, KIF18B, KIF20A, KIF2C, KIF4A, MCM4, MTBP, NUSAP1, PLK1, RUMY2, RUMY4, TICRR, TONSL, TPX2, TRIP13, TROAP, XRCC2, ZNF695
Column: 42003_2024_6755_MOESM2_ESM.pdf-72-DNMT3B

Genes (27): ALG2, ARL1, ARMCX3, BCL2L13, BSDC1, DCAF12, EIF4E, GLYR1, HNRNPH2, JKAMP, KIFBP, MLH1, MRPL49, OCIAD1, OSBP, PDXDC1, RUNDC1, SEC24C, SELENOF, SLC30A9, SNX1, SRP54, TMBIM6, TRPC4AP, TSG101, UBFD1, ZFAND6
Column: 42003_2024_6755_MOESM2_ESM.pdf-72-MAP2K1

Genes (30): APC, ASXL2, ATRX, BIRC6, EIF3A, ETF1, FBXW11, GEMIN5, HNRNPU, KHDRBS1, LARP1, MGA, MSH3, PIKFYVE, PUM1, PUM2, RBM12, RBM22, REST, RIF1, SCAF8, SETD2, SMAD5, SMG7, SRFBP1, STX17, TAOK1, UBE3A, WAC, ZBTB11
Column: 42003_2024_6755_MOESM2_ESM.pdf-73-GPATCH8

Genes (29): ARHGEF39, AURKB, CDC20, CENPE, CENPF, CLRN3, DDIAS, ERCC6L, ESCO2, ESPL1, INTS8, IQANK1, IQGAP3, KIAA1549L, KIF18A, KIF23, KIFC1, MELK, MYBL2, NUF2, ORC6, PBK, POP1, PRR11, RACGAP1, SGK2, TMEM65, TOP2A, ZFP41
Column: 42003_2024_6755_MOESM2_ESM.pdf-73-CDCA8

Genes (29): ACLY, ACP1, ANXA7, AREL1, C11orf58, CCDC47, CDS1, DCAF7, DYNC1LI1, FAF2, GALNT11, GBF1, GOLM2, GORASP2, ICMT, INTS14, MMUT, PIP4K2C, RAB1A, RAF1, RNF41, SETD7, SLC35E1, SNRNP27, TM9SF1, TMED2, TVP23B, UBQLN1, UPRT
Column: 42003_2024_6755_MOESM2_ESM.pdf-73-SACM1L

Genes (29): BMS1, BOD1L1, CLASP1, DCP1A, DDX18, DDX3X, ERBIN, HNRNPAB, LATS1, MIER3, MTX3, NEK4, NUCLEOLIN, PGGT1B, PRPF40A, PWWP2A, RBM12B, RO60, SIN3A, SMARCC1, SOS1, SRSF10, SYNCRIP, TNKS2, USP37, UTP15, YTHDC1, ZMYM4, ZNF445
Column: 42003_2024_6755_MOESM2_ESM.pdf-74-GIGYF2

Genes (30): AKR1C3, AUNIP, CDC25C, CDCA4, CIT, CKAP2L, DGAT2, DLGAP5, EXO1, EZH2, FBXO43, GAS2L3, GINS1, GINS4, GTSE1, LMNB1, MTFR2, NEIL3, NEK2, OIP5, PHF6, PLK4, PRC1, PSRC1, RAD54B, SGO1, SHCBP1, SKP2, UBE2T, ZNF696
Column: 42003_2024_6755_MOESM2_ESM.pdf-74-CENPA

Genes (30): ADIPOR1, APPL2, C6orf120, CAB39, CIAO1, CLTC, COPB1, DCAF1, DNAJC14, EAF1, EID1, ERLEC1, EXD2, FAM120A, FBXO42, FUBP3, GNB1, MAGT1, NDFIP1, PPP1R8, QRICH1, RANBP9, RNF4, TM2D1, TMCO1, TRAPPC11, TRIM62, TTC8, YIPF6, YME1L1
Column: 42003_2024_6755_MOESM2_ESM.pdf-74-MORF4L2

Genes (30): AGGF1, CASP8AP2, CHD1, FAM53C, FUBP1, G3BP1, HELZ, HNRNPM, IREB2, IWS1, KPNA6, LARS1, LTN1, NF1, NUP153, QTRT2, RAB3GAP1, RLIM, RNF20, SCAF11, SF1, SMARCAD1, SP3, TJP1, UPF2, ZFP62, ZFR, ZFYVE16, ZNF207, ZNF770
Column: 42003_2024_6755_MOESM2_ESM.pdf-75-PJA2

Genes (26): AGO2, ANLN, ARHGAP11B, BIRC5, BRCA1, BUB1B, CDCA5, ENY2, GRIA4, KRTAP13-4, KRTAP26-1, MAP3K10, MCM10, MKI67, MTERF3, NCAPG, NDUFAF6, PARPBP, PLCH1, SEC61A2, SGO2, SPAG5, TEX15, TTC13, TTF2, ZNF7
Column: 42003_2024_6755_MOESM2_ESM.pdf-75-ARHGAP39

Genes (30): AHCYL1, AIRIM, ARF3, ASB8, AZI2, CHAMP1, COPA, CYFIP1, ECD, FBXL5, FBXO21, HNRNPR, KIF3B, MTFMT, NSF, PEX26, RAB5B, RAB5C, RAB8A, RASEF, RNF103, RNF14, SCAMP2, SEC23B, SETD3, SNAP23, STAM, THRAP3, USO1, ZDHHC5
Column: 42003_2024_6755_MOESM2_ESM.pdf-75-PNRC2

Genes (30): ADNP, ARID4B, BLTP3A, CEP120, CEP350, CPSF6, CTCF, CTR9, DCAF7, ERCC6L2, EXOC2, HARS2, LARS2, MAP3K2, MYO9A, NSRP1, NUFIP2, PHIP, PPP1R12A, PRKAR2A, PRP4K, PRRC1, QSER1, RSRC2, SLU7, TRAPPC11, UBP1, UBR2, XPO4, ZNF197
Column: 42003_2024_6755_MOESM2_ESM.pdf-76-PPIP5K2

Genes (28): BCL2L12, CCNA2, CCNF, CDCA3, CDKN3, CENPL, CIP2A, CLSPN, CNIH4, CYRIB, DCLRE1B, EFNA2, FIRRM, KNL1, KRTAP13-1, KRTAP13-3, MDGA1, PACSIN1, PIF1, PTDSS1, RFC4, SULT1A4, UBR5, WDHD1, ZNF124, ZNF623, ZNF670, ZNF706
Column: 42003_2024_6755_MOESM2_ESM.pdf-76-Unnamed_0

Genes (30): APLP2, ARID1A, ATP6V1A, CNIH1, COPS8, DHDDS, EIF2AK3, FBXW11, GRB2, LARP1B, LARS2, LRRC41, NDUFS1, PRKAA1, PRPS1, PSEN1, RAB10, SLC33A1, SRPRA, STAU1, TEX261, TM9SF4, TMEM33, TOP1, TUBGCP5, UBE2D3, UBE2N, UBXN4, VMA12, WDR20
Column: 42003_2024_6755_MOESM2_ESM.pdf-76-UBR7

Genes (30): ACTR2, ANKRD40, BPTF, DCTN4, FUBP3, GNL3L, KIDINS220, KMT2A, KPNB1, LSM11, METTL14, PARG, POLA1, POU2F1, PPP4R2, PRRC2C, RALGAPB, RNF38, SAP130, SBNO1, SEC24A, SEC24B, SMC5, TAF1, TRIP12, UBE4A, UBR1, USP9X, ZMAT2, ZNF490
Column: 42003_2024_6755_MOESM2_ESM.pdf-77-RFC1

Genes (24): ARHGAP11A, BLM, DTL, E2F3, FGFR2, HNF4G, KCNK17, KIF15, KIFC2, LHX3, NCAPH, POLQ, RAD21, RGS20, SACK1H, SKA1, SOX11, SPC25, SRPK1, TACC3, TCFL5, TMPO, ZC3H3, ZNF707
Column: 42003_2024_6755_MOESM2_ESM.pdf-77-TBC1D31

Genes (30): AKAP10, ANKRD13C, AP3M1, CHMP5, CLINT1, CTR9, DNAJC11, EDEM1, ETFBKMT, FAN1, GLOD4, LCMT2, METTL6, MGAT2, MICU1, MORC4, PAFAH2, PSMD10, RAB5A, RFFL, RNF11, SDAD1, SNX4, SPCS2, STAMBP, TFG, TMEM268, UBIAD1, UBQLN2, VCP
Column: 42003_2024_6755_MOESM2_ESM.pdf-77-SEC23IP

Genes (24): ANAPC1, C5orf24, CCNT1, CSNK1G1, DHCR24, DHCR7, EPC2, FASN, INSIG1, KIF3A, LCOR, RAD17, SCD, SENP1, SHPRH, SPOPL, SREBF1, SREBF2, TAB3, TASOR2, TMEM41B, UBXN7, USP47, ZNF106
Column: 42003_2024_6755_MOESM2_ESM.pdf-78-FAM193A

Genes (20): ARL6IP1, ATAD5, CTRB1, ENSA, KCNJ3, KLHL1, MAD2L1, NRXN3, NSMCE2, NUDCD1, OTUD6B, PNLIPRP3, STMN1, TBPL1, TENT4A, TFR2, VGLL3, YWHAZ, ZNF250, ZNF780B
Column: 42003_2024_6755_MOESM2_ESM.pdf-78-CCDC18

Genes (24): AOPEP, BTBD1, CNRIP1, CTCF, CUL4A, GIPC2, HACD4, LAYN, MARVELD1, MBTPS2, MLX, NFIX, NPEPPS, PITPNA, PREPL, PRTFDC1, RBL2, RNF111, RNF6, SLC4A1AP, SMIM10, SYDE1, UBA1, WDR44
Column: 42003_2024_6755_MOESM2_ESM.pdf-78-PSME3

Genes (27): ACLY, ACSL1, APMAP, BCL2L1, CHP1, CRAT, CTNNBIP1, CYB561, G6PD, IDI1, LDLR, LSR, NHERF1, NHSL3, PFKFB4, PLA2G12A, PRKCH, SLC38A12, SNX4, SYNJ2, SYVN1, TCTA, TMED10, TMEM135, TRPC4AP, VAPB, VPS37C
Column: 42003_2024_6755_MOESM2_ESM.pdf-79-LSS

Genes (26): CALHM2, CAV2, DENND2B, EOGT, GJA1, IRAG1, KANK2, KCNJ8, LMO4, MEIS1, MSRB3, MXRA7, NAALADL1, PDGFC, PRNP, RGL1, SLC24A3, SPARCL1, SSPN, STOM, SYT11, TCF7L1, TIMP2, TINAGL1, TSPAN2, VSIR
Column: 42003_2024_6755_MOESM2_ESM.pdf-79-IL33

Genes (26): AKT1, ANO10, BDH1, CYB561D2, DAP, DHDDS, DOP1B, EIPR1, EPN3, ETFA, KPNA1, LRRC59, MACO1, MARK2, MLH1, MLX, PDCD6IP, PEX10, PGD, PRKAG1, PSMD2, PTPN23, RFT1, SLC2A1, SLC35A2, SLC50A1
Column: 42003_2024_6755_MOESM2_ESM.pdf-80-RNF103

Genes (17): ABCB11, AKR1D1, CHMP2B, CYP2J2, DISP1, EFNB2, GDF15, GPX5, HAX1, HELT, MORN2, NPNT, OTX1, RAB2B, RTN3, SNX24, SPA17
Column: 42003_2024_6755_MOESM2_ESM.pdf-80-Unnamed_0

Genes (24): ACSL4, ANXA6, AXL, BMERB1, CAVIN1, CBX7, CCDC69, CORO1C, DBNDD2, DPYSL2, DPYSL3, EHD2, FZD7, GLIS2, GPRASP1, JAZF1, KCTD17, KIAA1614, MTMR11, PRKG1, SLC43A3, TMEM106A, TMEM200B, TRPC1
Column: 42003_2024_6755_MOESM2_ESM.pdf-80-RP4-647C14_2

Genes (25): AACS, ACO2, ARF3, ARF4, CCDC51, CLCN7, CPT2, DOLPP1, DPP3, EEF2KMT, EIF4G1, EXD2, FARSA, FDFT1, IDH1, MVK, NME6, PGAP6, PIAS4, POLDIP2, RAB3D, SHROOM3, SPINT1, TMEM254, VCP
Column: 42003_2024_6755_MOESM2_ESM.pdf-81-LPCAT3

Genes (19): ATL1, C1orf21, CDKN2C, CEP19, CTXN3, DYNLT2B, GLRX2, HACL1, IFT25, LSM1, MAGI3, MAK, PDZD11, PLA2G4E, PLPP5, PRPS1, SDC2, SPINT2, UGT2B28
Column: 42003_2024_6755_MOESM2_ESM.pdf-81-C9orf40

Genes (23): C1S, CDC42EP3, CYS1, FAXDC2, GAS6, GNAI2, GRK5, HEPH, ISL1, METTL24, MSN, NT5E, PDPN, PLSCR4, RARB, RUSC2, SLC16A4, SNX7, TCEAL7, TMLHE, TNS1, TSPAN4, VWA5A
Column: 42003_2024_6755_MOESM2_ESM.pdf-81-CLIP4

Genes (24): ADAT1, ATG4A, CCDC47, CIAPIN1, DAG1, DYNC1LI1, ERGIC1, FAM120A, IPPK, MTHFR, PCDH1, PDXDC1, POP4, PRRC1, PYCR1, RNF123, SCAMP2, SEC24C, SGPL1, THUMPD3, TM9SF4, TMEM268, TTC39A, UBA5
Column: 42003_2024_6755_MOESM2_ESM.pdf-82-PIGT

Genes (15): APOO, ART4, CNKSR2, COX17, FANCD2OS, GGCT, GPR88, GSS, HILPDA, IL36RN, NPBWR1, SLC50A1, TFG, TSACC, ZNF652
Column: 42003_2024_6755_MOESM2_ESM.pdf-82-ARHGAP28

Genes (22): AGPAT4, ARHGEF2, CACHD1, CTF1, ENTPD1, FCHSD2, FERMT2, FGFR1, GATM, GNAL, GSDME, KIFC3, KIRREL1, LAMA4, RCAN2, RGS9, RND3, SGCB, SLC12A4, TVP23A, WFDC1, ZBTB47
Column: 42003_2024_6755_MOESM2_ESM.pdf-82-Unnamed_0

Genes (28): ALDH6A1, ANXA7, CDS1, DCAF11, FITM2, GALNT10, GMPPB, HMGCR, KATNIP, MKNK2, PAAF1, PAFAH2, PHKA1, PIGO, PIP4K2C, PMM2, PSMD6, RBM47, RFFL, SDF4, SLC35E1, STIL, SURF4, SYS1, TMEM87A, TMEM87B, YKT6, YWHAB
Column: 42003_2024_6755_MOESM2_ESM.pdf-83-KIAA0319L

Genes (19): ATG4A, COX6A1, CRACDL, DBI, FECH, IFT22, MGST1, NCAPH, NDUFB3, PIGX, PTPRM, SELENOP, SESN2, SLC39A3, SMS, TFF3, TMEM107, TTC9B, UBE2T
Column: 42003_2024_6755_MOESM2_ESM.pdf-83-SNAPIN

Genes (27): ADCY5, ANKRD35, BHMT2, CCDC8, CD200, CFH, DDR2, DOK4, EPB41L2, FHL2, FRY, HLF, HOXD13, KIF17, LMOD1, MEIS2, MRGPRF, NDN, PMP22, PRICKLE1, PTGER2, RASGRF2, RBPMS, RIN3, RND2, SORBS1, SULF2
Column: 42003_2024_6755_MOESM2_ESM.pdf-83-PPP1R12B

Genes (27): AP3D1, ATG13, C5orf22, CSTF1, EIF2S1, GPR37, KIF3B, LRRC8E, MORC4, MTCH2, MYO1D, NACC1, OXNAD1, PDP2, PSMD7, PXMP4, SEC22A, SETD3, SLC37A1, SMARCD2, TBL2, TFB2M, TOM1L2, TSG101, USP19, VKORC1L1, ZSWIM1
Column: 42003_2024_6755_MOESM2_ESM.pdf-84-PTPRF

Genes (22): ANTXRL, ATP6V1F, BBC3, BLVRB, COL12A1, CTRB2, DIPK2A, DRC9, GPHRA, HMGB3, JPT1, MGST3, MRPL48, PLGRKT, PPP2R2C, PSAT1, RABIF, RFC3, TMCO5A, TMEM60, TUBB2A, ZNF18
Column: 42003_2024_6755_MOESM2_ESM.pdf-84-ADM2

Genes (25): CCDC89, CEP68, CLIC4, DRP2, EVC2, FRMD6, GLT8D2, IFFO1, ITGA9, ITIH5, JAM2, MB21D2, NEXN, PALLD, PCDH10, PHF19, PKIG, RAB12, RASL12, SCN4B, SEC23A, SERPING1, TNFSF12, ZEB1, ZNF853
Column: 42003_2024_6755_MOESM2_ESM.pdf-84-NLRP1

Genes (25): AAGAB, APEH, ARF6, CGN, COPZ1, DOLK, ESRP2, FADS2, GET3, HADH, HARBI1, HIF1A, PDE12, PFKFB2, PSMD11, RRBP1, SEC23B, SLC35H1, SLC39A9, SYAP1, TM9SF1, TMEM33, UEVLD, WDR55, ZBTB42
Column: 42003_2024_6755_MOESM2_ESM.pdf-85-FOCAD

Genes (19): BLVRA, CMC4, CNIH4, COX7B, DAD1, DCN, DHRS7, DUSP10, FAM3B, IGSF5, KCNMB4, MESP2, MRPL39, NKAP, PRDX1, RALGPS2, RBBP7, STRADB, TTYH1
Column: 42003_2024_6755_MOESM2_ESM.pdf-85-ALCAM

Genes (24): ANO6, BMP4, CACNA2D3, CAV1, CIBAR1, CRTAP, DNAJB4, EID3, GGTA1, HVCN1, INMT, MITF, PDE5A, PRDM11, PRICKLE2, RHOJ, RMDN2, SPEG, SYNPO, TGFB1I1, TGFBR2, TMEM273, VSTM4, ZNF804A
Column: 42003_2024_6755_MOESM2_ESM.pdf-85-RP11-452L6_6

Paper: PMC11364673
